Source: Rummagene, which extracts columns of genes from supplementary tables. Genes are given as human symbols even where the study used another organism, and not in the table's order.

Genes (25): AKAP4 ALDOA ARFRP1 ATP5F1A ATP5F1B C22orf31 CCT3 EEF1G ENO1 ENO2 GAPDHS LDHAL6B MIPOL1 ODF2 PKM PRDX6 RNF34 SLIRP SPANXA1 SPANXB1 SPANXC SPANXD TUBA3C TUBA3E TUBB6
Column: 41598_2018_Article_25032.nxml--SYMBLE
Caption: In gel **1**  The differential proteins identified by MALDI-TOF/MSODF2AKAP4PKMCCT3GAPDHSATP5BATP5A1ENO1EEF1GALDOATUBA3CTUBA3ELDHAL6BSLIRPMIPOL1C22orf31RNF34ARFRP1TUBB6PRDX6SPANXB1SPANXA1SPANXCSPANXDENO2

Paper: PMC5931513
